Source: Rummagene, which extracts columns of genes from supplementary tables. Genes are given as human symbols even where the study used another organism, and not in the table's order.

Genes (8): ACTB, ADIPOQ, FOXO1, GAPDH, LIPE, RAN, RBP4, TTR
Column: 44319_2024_158_MOESM1_ESM.pdf-7-antibody

Paper: PMC11239848
